Paper: PMC11199648
Gene lists read by software from the paper's tables and supplementary files (Rummagene). Names were converted to human gene symbols, whatever the organism studied; row order is not kept.

Column: 41467_2024_49737_MOESM4_ESM.xlsx-Suppl_Data_1-Supplementary_Data_1_related_to_Figure_1A-C_Kinome-wide_shRNA_screen_in_MT-2_cells_Values_from_CellTiter_Glo_assay; 41467_2024_49737_MOESM4_ESM.xlsx-Suppl_Data_1-_Z_scores-Supplementary_Data_1_related_to_Figure_1A-C_Kinome-wide_shRNA_screen_in_MT-2_cells_Calculation_of_Z_scores; 41467_2024_49737_MOESM4_ESM.xlsx-Suppl_Data_1-_Z_scores-Unnamed_24; 41467_2024_49737_MOESM4_ESM.xlsx-Suppl_Data_1-_Z_scores-Unnamed_27; 41467_2024_49737_MOESM4_ESM.xlsx-Supp1_Data_1-_Mean_Z_scores-Supplementary_Data_1_related_to_Figure_1A-C_Kinome-wide_shRNA_screen_in_MT-2_cells_List_of_kinases_and_mean_Z_scores; and 1 more
Genes (501): INSRR, MAP4K3, TNNI3K, TAOK2, MAP3K15, UHMK1, ZAP70, ALK, PASK, ACVR2A, SCYL3, TWF2, MAST4, IRAK1, FRK, AAK1, CDK3, MAP2K6, CLK2, MAPK4, MAP2K7, MAP2K4, MAPK6, PRKCQ, EPHA8, PRP4K, MATK, CDK10, MYLK, ATR, CLK3, SLK, WNK3, CDC42BPA, EIF2AK2, CDK11A, MAP3K7, SMG1, TYRO3, PHKG2, MAP3K12, SRPK2, TSSK1B, MINK1, RPS6KA1, BUB1B, SCYL1, MAP3K5, TAF1L, MAP3K9, PIM3, PRKAR1A, STK39, MKNK2, GAK, TEK, PLK1, ACVR1C, STK17B, WNK2, PRKCH, ROR2, CDK20, CDKL3, KIT, CILK1, STK32C, MYLK4, GRK6, PRKCA, SRMS, EPHA2, IRAK4, SIK3, PDGFRB, PSKH1, PRKCZ, MAPK14, GRK5, AKT3, TRIB2, CLK4, NEK4, SRC, CDK5, PRKAG1, LIMK1, ARAF, CAMK1G, PRKCG, BRSK1, FGFR1, MAPKAPK5, NEK1, BRAF, BTK, SGK2, MAP4K4, MARK1, CSNK1A1, TIE1, VRK2, CAMK2B, STK40, TSSK6, CSK, PRKD3, EPHA5, MLKL, FLT3, CHUK, CDK12, MERTK, MAP4K1, MAP3K6, MAP3K2, RPS6KA3, FASTK, NPR1, TRIO, EPHB1, NEK3, BMPR1B, STK38, LATS2, PTK2B, MAP3K19, KSR1, BLK, KALRN, ILK, PAK4, CDKL1, WNK1, TAF1, PXK, LMTK2, DAPK3, JAK1, TSSK3, MKNK1, EPHB4, MAPKAPK3, NEK5, STK16, CDK19, DYRK3, MYO3A, CIT, YES1, TRIB1, MUSK, PAK1, CSF1R, EIF2AK3, STRADA, KSR2, BRSK2, MAP3K10, TRPM6, TLK2, ROS1, TGFBR1, NLK, IGF1R, CDC42BPB, MAPK1, TTN, BRD4, EPHA4, CSNK2B, CDK14, MAST1, DYRK2, CDK16, JAK2, EPHA3, NEK9, CAMK4, AURKC, MAK, TNIK, NEK10, MAPK11, WEE1, LCK, MAP2K2, GRK4, RYK, AMHR2, CDKL4, MAP3K13, DCLK1, AXL, ULK1, IKBKB, SNRK, CDKL2, PRKCB, MAP2K1, MAPK8, OBSCN, TAOK3, RIPK1, PRKACB, FGR, ACVR1, GSK3A, MARK2, RPS6KA4, PKMYT1, PRKCE, ADCK1, RPS6KC1, VRK3, ERBB2, GRK2, CDK18, PTK6, HIPK3, CAMK2D, PLK2, PHKA2, RPS6KB1, PKDCC, NUAK2, CAMKK1, STK36, JAK3, TEX14, EGFR, WNK4, MAST2, NTRK3, TEC, VRK1, PRKD2, RIOK1, AKT1, PDPK1, BRDT, TNK2, TYK2, MAPK12, STK35, CALM3, ADCK5, MAP3K8, CSNK1A1L, CAMK1, PRKD1, FES, PHKB, TESK2, SCYL2, STK11, SIK2, MAPK10, SGK1, BUB1, ALPK1, ANKK1, CLK1, ULK2, CDK13, ACVR1B, PTK2, TLK1, PDK2, ERN1, EPHB2, CSNK2A1, CAMK2G, PRKAR2B, RPS6KA5, NEK7, BMPR1A, SYK, CASK, PNCK, TRIB3, AURKB, STK4, BMX, TAOK1, RIOK3, GRK1, CAMK1D, PKN3, DDR1, BCR, TBCK, CDKL5, PRKAA1, DSTYK, STK17A, BMPR2, PAK6, ERBB3, NRK, CDC42BPG, LYN, TNK1, CSNK1G1, CHEK1, RIOK2, MAP4K5, EPHB3, DYRK4, PRKAG2, PRKAR1B, CHEK2, BMP2K, MARK4, TXK, STK32A, FGFR2, CAMKK2, AURKA, HIPK4, SRPK3, MAPK15, PSKH2, PRKACA, RIPK3, RAF1, NEK8, CKS2, FGFR4, PRKDC, INSR, ALPK3, MOS, DDR2, TRPM7, LIMK2, PLK3, MAPK7, DAPK2, MELK, ACVR2B, PLK4, STYK1, CDK4, TESK1, HCK, PRKAB2, MYLK2, PTK7, TBK1, IKBKG, CERT1, ADCK2, KDR, TWF1, PDK4, CSNK1G3, PDGFRA, PRKAB1, PHKA1, NEK11, TGFBR2, EPHA7, MST1R, PRKX, TTBK2, NUAK1, LTK, MAPK9, MAP2K3, PINK1, RET, PAK3, PRKG1, STK31, FER, MAPKAPK2, LRRK1, GRK7, LRRK2, TTBK1, RPS6KA6, EIF2AK4, CDK17, SBK1, IRAK3, DCLK2, EPHA10, MARK3, MYLK3, ABL1, MAP4K2, ERBB4, NEK6, NTRK1, NEK2, BCKDK, PRKAA2, ITK, CSNK1E, LATS1, HIPK2, STRADB, OXSR1, PIM2, TSSK2, RIPK2, BRD3, PBK, NTRK2, MTOR, ROR1, STK10, PRKAR2A, PAK2, MAP3K11, FLT4, RIPK4, ATM, PAK5, GSK3B, IKBKE, SIK1, SGK3, ROCK1, PHKG1, CDK6, PRKACG, CDK9, CDK1, STK33, MYO3B, CALM2, PDIK1L, RPS6KL1, UNK, STK38L, STK32B, CAMK2A, PRKCI, EPHA1, IRAK2, STK25, CSNK1D, EPHB6, TTK, CDK7, CDK15, CALM1, FYN, CDC7, AKT2, MAPK13, PRKG2, TP53RK, PKN1, MAP3K3, BRD2, EEF2K, HIPK1, CSNK1G2, FGFR3, EIF2AK1, DYRK1A, STK3, MASTL, DYRK1B, PDK3, SRPK1, MAPK3, PIM1, NPR2, PDK1, GRK3, CAMKV, STK24, ROCK2, HUNK, CDK8, MET, ABL2, RAB32, RPS6KB2, CDK5R1, CDK2, RPS6KA2, CDK11B, WHR1, DAPK1, ALPK2, MAP3K14, CSNK2A2, DMPK, PKN2, FLT1, TSSK4, MAP3K4, PRKCD, HASPIN, MAP2K5, STKLD1

Column: 41467_2024_49737_MOESM6_ESM.xlsx-Suppl_Data_3-Unnamed_12
Genes (70): KMT5A, SMARCA4, TRIM35, CCND3, BANF1, VHL, GRB2, APCS, SOS1, SHC1, PIN1, PAX1, CDC25C, CSK, ELOC, CD2AP, PIAS1, AGO2, PTPN5, MCM2, CDK4, KDR, SLC5A5, SOCS1, PIK3R1, UBE2D2, CD79B, NPM1, INSR, ESR1, ITGAM, PTPN6, CRK, RICTOR, PTPN1, STAT5A, CCZ1, RHOA, SQSTM1, STAT4, NHERF1, STAT5B, BCAR1, STAT6, WIPF1, NOX1, EGFR, STAT1, CBL, HIGD1A, ACTA1, PIK3C2A, KIF20B, RASA1, NCK1, IRS2, CSRP1, PTPRC, GSK3B, TUBA1A, SH2D1B, ACTB, VAV2, STAT3, PIK3C3, DAAM1, PXN, PPP5C, DNM2, AGTRAP
